Paper: PMC11567813
Source: Rummagene, which extracts columns of genes from supplementary tables. Genes are given as human symbols even where the study used another organism, and not in the table's order.

Column: ALZ-20-7495-s001.pdf-8-Unnamed_0; ALZ-20-7495-s013.xlsx-S2-Gene
Genes (13): ABCA7, APOC1, APOC2, APOE, C1QTNF4, CEACAM19, CLPTM1, FDFT1, GEMIN7, POLR2E, RABEP1, RIN3, SNX31

Column: ALZ-20-7495-s010.xlsx-sheet1-Unnamed_1
Genes (26): ABCA7, ABI3, ADAM10, ADAMTS4, ALPK2, APH1B, APOE, BIN1, CASS4, CD2AP, CD33, CLNK, CNTNAP2, CR1, ECHDC3, EPHA1, HESX1, HLA-DRB1, KAT8, MS4A6A, PICALM, SCIMP, SLC24A4, SORL1, TREM2, ZCWPW1

Column: ALZ-20-7495-s013.xlsx-S1-Gene
Genes (16): ADAM10, APOC1, APOC2, APOE, C1QTNF4, CD2AP, CEACAM19, CLPTM1, CR1, EGFR, FDFT1, GEMIN7, PICALM, RABEP1, RIN3, TREML2

Column: ALZ-20-7495-s015.xlsx-DEGs-Table_S13_The_78_significantly_perturbed_genes_upon_CRISPRi-targeted_MIR_family_TE_chr11_47605296-47605575_in_iPSC-derived_neurons
Genes (74): ABLIM1, ADAM10, AGFG1, AK3, AMACR, ANKFY1, ANKRD44, ARFRP1, ARLN, ATE1, ATP8A1, AZI2, BCAR1, BTBD10, C19orf47, C1QTNF4, CACNA2D1, CADM1, CCNJL, CEP19, COLGALT2, CSNK2A1, CUEDC1, EPM2A, ERAP1, FOXRED2, GABRB3, GFPT1, GPM6B, HP1BP3, KIF3A, KLHL26, KLHL28, KLHL8, MACROH2A1, MBOAT2, MIEF2, MMGT1, MRPS27, MRPS33, NOMO3, NOVA1, NRXN1, OXCT1, PAK6, PEX19, PGAP1, POGZ, PRKG2, PRKRA, RAB2B, RGMA, RND3, RNGTT, RNMT, SLC1A2, SLC35A5, SNX6, SPOP, STAT3, STX7, SUMO1, THY1, TM2D3, TMEM9B, TOR1AIP2, TRA2B, TVP23C-CDRT4, UBE2G2, URGCP, YIPF5, ZNF611, ZNF765-ZNF761, ZSCAN21
